Source: Rummagene, which extracts columns of genes from supplementary tables. Genes are given as human symbols even where the study used another organism, and not in the table's order.

Genes (5): BAG6, C6orf47, CLIC1, GPANK1, PRB3
Column: 13287_2020_2121_MOESM2_ESM.xlsx-Table_S3-Table_S3_Information_of_samples_clustered_into_different_groups
Caption: MSCs. A larger DM value indicated a greater variation (Fig. S3a and S3b; Table S**2**)  Additional file 2: Table S1. Table S1 Information of MSCs RNA-seq samples downloaded from public GEO. Table S2. DM values for each gene expressed in MSC samples. Table S3. Information of samples clustered into different groups. Table S4 Results of different expression analysis among G0, G2, G3, and G4 groups. Table S5 Results of different expression analysis for INFγ treated vs untreat MSC paried samples. Table S6. List of genes differently respond to IFNγ treatment among ssG0, ssG2, and ssG4. Table S7. Overlap of genes between DRGs and CRGs

Genes (389): ABHD16A, ACOD1, ACOT4, ACSL5, ACSS1, ACTN2, ADAM28, ADAP1, ADAR, ADGRF4, ADRA1B, AGBL2, AK4, ALPK1, ANGPTL1, ANGPTL6, ANK2, ANKRD45, ANKRD65, ANXA2R, APOB, APOBEC3D, APOBEC3F, APOL2, ASB2, ASPHD2, ATP10A, ATP1B2, ATP6V1B2, AVIL, B2M, BANK1, BCL2A1, BMP10, BOC, BOLL, BTC, BTN3A1, BTN3A2, BTN3A3, C2orf66, C3, C3orf38, CACNA1A, CADPS2, CALCOCO2, CALHM6, CAPN3, CARD16, CASP1, CASP10, CASP4, CASP7, CASZ1, CBR3, CCDC146, CCL5, CCNA1, CCRL2, CD274, CD38, CD40, CD47, CD69, CDK18, CETP, CFH, CHRD, CLEC2B, CLIC3, CMPK2, COXFA4L3, CPA6, CPEB3, CPT1B, CRYBG1, CSF3, CTNNBL1, CTSC, CTSO, CX3CL1, CYP2J2, CYREN, DAPK2, DDX60L, DENND1A, DES, DGKG, DGLUCY, DKK2, DNAJA1, DNPEP, DOCK10, DPYD, DRAM1, DTX3L, DYNLT1, EDEM2, EDNRA, EID3, EIF2AK2, EIF4E3, EMC9, ENOX1, EPSTI1, ERAP1, ERAP2, ETV7, EXOC3L1, EXOC3L4, FAM107A, FAM111A, FAM117B, FAM124A, FAM167B, FAM20A, FANCL, FBXO39, FBXO6, FDCSP, FGA, FGB, FGL2, FLT3LG, FRAS1, FREM1, FZD5, GALNT3, GBP1, GBP3, GBP4, GBP6, GIMAP2, GJD3, GMPR, GOLM1, GRAMD1C, GRAMD2B, GRIA1, GRIP2, GSAP, GSDMD, GSTK1, GUCY1A1, HAPLN3, HBD, HELB, HELZ2, HES7, HEXD, HK2, HLA-A, HLA-B, HLA-C, HLA-DMB, HLA-DOA, HLA-DOB, HLA-DPA1, HLA-DQA1, HLA-DRB5, HLA-E, HLA-F, HLA-G, HPSE, IDO1, IFI16, IFI44, IFI44L, IFI6, IFIT5, IGFLR1, IKZF2, IL12A, IL15, IL15RA, IL18BP, IL23A, IL32, IL33R, IL6, IRF2, IRF7, IRF9, ISG20, JAK2, KCNE4, KCNS3, KCTD14, KIAA0040, KIAA1217, KIF5A, KLF4, KLHDC7B, KREMEN1, L3MBTL4, LAG3, LAMP3, LAP3, LCP2, LGALS3BP, LMO2, LRATD1, LRRC61, LRRC66, LRRN2, LY6E, LY75, LYN, LYPD5, LZTS1, MAFB, MAP2, MAPK8IP2, MBOAT1, MDK, MICB, MLKL, MMAA, MOB3C, MOV10, MR1, MRGPRX3, MSRB1, MYB, MYBPH, MYD88, MYLIP, MYPN, N4BP2L1, NAGS, NKX3-1, NLRC5, NLRP3, NOD1, NRN1, NTN1, NTRK1, NUB1, NXPH3, NYAP2, OAS1, OGFR, OLFML1, OPTN, OR2I1, ORM1, OSTN, OTOGL, PARP10, PARP12, PARP15, PARP8, PARP9, PATL2, PCDH17, PCDH7, PCDH9, PCLO, PDCD1LG2, PHACTR1, PHF11, PIK3AP1, PLA1A, PLCH1, PLEKHA4, PLEKHF1, PLEKHS1, PMAIP1, PML, PPA1, PPFIA4, PRDM1, PRKG2, PRRG4, PRRT2, PSMA4, PSMB10, PSMB8, PSME1, PSME2, PTN, PTPRN2, PYCARD, PYGM, RAB20, RAB27B, RASGRP3, RBCK1, REC8, RFX5, RGS7BP, RILP, RIPK2, RIPOR2, RMI2, RNF114, RNF144B, RNF19B, RPS6KA5, RSAD2, RSPO3, RUNX3, RXFP1, SACK1B, SAMD9, SAMD9L, SAMHD1, SBNO2, SCARF1, SCN2A, SEMA3E, SERPINA1, SETBP1, SHFL, SIX1, SLC15A3, SLC25A22, SLC25A28, SLC26A4, SLC2A5, SLC2A9, SLCO5A1, SLFN11, SLFN12L, SLFN13, SLITRK6, SMCO4, SMTNL1, SNX10, SP100, SP110, SP140L, SQOR, SSTR2, STAT1, STAT2, STMN3, STOM, STX11, SUCNR1, SYNE2, SYTL3, TAP1, TAP2, TAPBP, TAPBPL, TBX19, TBX21, TCAF2, TCIM, TDRD7, TENT5C, TESK2, TGM2, TLDC2, TLR2, TLR4, TMEM140, TMEM229B, TMEM62, TMTC1, TNFAIP2, TNFRSF6B, TRAFD1, TRANK1, TRAPPC3L, TRIM14, TRIM21, TRIM22, TRIM25, TRIM26, TRIM38, TRIM56, TRIM69, UBE2L6, UNC93B1, USP18, VAMP5, VEGFC, VPS9D1, VRK2, VSTM2L, XIRP1, XRN1, ZC3H12A, ZDHHC23, ZNF267, ZNFX1, ZPLD1
Column: 13287_2020_2121_MOESM2_ESM.xlsx-Table_S7-Table_S7_Overlap_of_genes_between_DRGs_and_CRGs

Genes (182): A2M, ACTR3C, AIM2, ALB, ANO4, APOBEC3G, APOL1, APOL3, APOL4, APOL6, ARHGAP20, ARL9, ASPA, ATF3, BATF, BATF2, BATF3, BDKRB2, BST2, C1QTNF6, C1R, C1RL, C1S, C2, C20orf141, C3AR1, C4A, C4B, C5AR2, C6orf141, CA11, CA13, CCDC194, CCL2, CCL7, CCL8, CCR1, CD14, CD7, CD74, CD83, CDCP1, CEACAM1, CFB, CFI, CGNL1, CHRNA1, CIITA, CIMAP1B, CLDN23, CPXM1, CRISPLD1, CSF1, CTSS, CXCL10, CXCL11, CXCL16, CXCL9, CYSLTR2, DDO, DDX60, DEPP1, DHX58, EPHA7, FCGR2A, FER1L6, FHAD1, FYB1, GADD45G, GALNT12, GBP2, GBP5, GCH1, GLDN, GPR65, GPR84, GRM4, HERC5, HERC6, HLA-DMA, HLA-DPB1, HLA-DQB1, HLA-DRA, HLA-DRB1, HORMAD1, HP, ICAM1, ICAM4, IFI27, IFI30, IFI35, IFIH1, IFIT1, IFIT2, IFIT3, IFITM1, IFITM2, IFITM3, IL12RB1, IL12RB2, IL18R1, IL22RA1, IL31RA, IRF1, IRF8, ISG15, ITK, JAK3, KLKB1, LGALS9, LGI4, LRRTM2, MCUB, MDGA1, MMP25, MST1R, MUC1, MX1, MX2, NAMPT, NMI, NNMT, NPAS3, OAS2, OAS3, OASL, P2RX7, PARP14, PDPN, PLA2G2A, PLAAT4, PLEKHH1, PLSCR1, PRDM16, PSMB9, RARRES1, RASL11A, RBM47, RCVRN, RHBDF2, RIGI, RNF213, RORB, RSPO2, RTP4, SECTM1, SEMA3F, SEPTIN4, SERPING1, SFMBT2, SLAMF8, SLC12A7, SLC22A2, SLC37A1, SOCS1, SOCS3, SOD3, SPTA1, SPTLC3, STEAP4, STYK1, TEX14, TEX29, THEMIS2, TLR3, TMEM130, TMEM158, TMEM239, TNFRSF14, TNFRSF1B, TNFSF10, TNFSF13B, TRPC3, TTLL6, TXNIP, TYMP, UBA7, UBD, VCAM1, WARS1, WDR86, XAF1
Column: 13287_2020_2121_MOESM2_ESM.xlsx-Table_S7-Unnamed_1

Genes (222): ABCA13, ABCA9, ABCG2, ABI3, ABI3BP, ACP3, ADAM19, ADAMTS5, ADAMTSL2, ADM2, ADRB2, AFAP1L2, AJAP1, AKAP6, AMPH, ANK3, ANKRD1, ARHGAP28, ARHGEF37, ASPM, B3GALT2, BCL2, BDKRB1, BMF, C1QTNF1, C1QTNF2, CACNB4, CADM1, CAMK1D, CCDC144A, CCDC3, CCR7, CD200, CDC20, CEBPD, CENPF, CHAC1, CHST6, CISH, CLDN14, CNTN5, COL11A1, COL14A1, COLEC12, CPA3, CPZ, CRB2, CRISPLD2, CSRNP1, CTSL, CXADR, CYP26B1, DCN, DEPDC1, DIRAS3, DLGAP1, DLL4, DNAH8, DNM3, DOK5, EFCAB12, EGF, ENPEP, EPHA3, EPHB2, ERVH48-1, F3, FAIM2, FBXO32, FLRT3, FOS, FOXD2, FOXP2, FRK, FRRS1, GDF6, GJA9, GLIS3, GNA14, GPR78, GPRC5C, GPRIN3, GRAMD1B, GSTM1, HAPLN1, HAS2, HCAR1, HEYL, HGF, HMCN1, HOXC11, HTR1B, HTR2B, IFNA1, IFNE, IGFBP3, IL18, IL1R1, IL24, IL2RB, INMT, INPP5J, IP6K3, ITGA10, JAKMIP2, KCND2, KCNJ15, KCNT2, KDR, KLF15, KSR1, KYNU, LCNL1, LIFR, LOC124900286, LRRC15, LRRC8B, LRRIQ1, LRRN3, LRRTM3, LXN, LY75-CD302, MAF, MAMDC2, MAP3K8, MFAP4, MGP, MPP7, MT1M, MTCL3, MTUS1, MYBL1, MYLK3, MYOCD, NCALD, NCKAP5, NDRG4, NEBL, NEK2, NEURL1B, NGFR, NIPAL4, NKD2, NOS1AP, NPTX1, NPY1R, NRCAM, NREP, NTN4, OSR2, PAQR6, PAX9, PDE1C, PDE3A, PDE4B, PKD1L1, PLCB4, PLCL1, PLCL2, PLN, PLPPR4, PLXNA4, PODXL, POU5F1, PPM1E, PRDM6, PTGIS, PTGS1, PTGS2, PTHLH, RASD1, RCAN2, RGS16, RGS4, RGS7, RIPOR3, RNF122, RNF180, ROBO2, RUNX1T1, SACK1D, SAPCD2, SDK2, SERTAD4, SH3TC2, SHISA3, SHISA9, SLC12A8, SLC1A2, SLC7A14, SLC7A2, SLC7A8, SOX5, SPSB1, ST8SIA1, ST8SIA4, STAR, STXBP5L, SULF1, SULT1B1, SYBU, TAGLN3, TENT5A, THRB, TM4SF18, TMEM108, TMEM119, TMEM178B, TMT1A, TNFRSF10D, TNS1, TPD52, TRIL, TRPC6, TRPM3, TSKU, TSPAN15, TUBB2B, WNT2, WNT5A, WWC1, ZNF540
Column: 13287_2020_2121_MOESM2_ESM.xlsx-Table_S7-Unnamed_2

Paper: PMC7796611
